Paper: PMC11315380
Source: Rummagene, which extracts columns of genes from supplementary tables. Genes are given as human symbols even where the study used another organism, and not in the table's order.

Column: aging-16-206003-s003.xlsx-Supplementary_Table_2-Unnamed_1
Genes (60): ADORA2A, ARG1, BTLA, BTN3A1, BTN3A2, CCL5, CD27, CD274, CD276, CD28, CD40, CD40LG, CD70, CD80, CTLA4, CX3CL1, CXCL10, CXCL9, EDNRB, ENTPD1, GZMA, HAVCR2, HMGB1, ICAM1, ICOS, ICOSLG, IDO1, IFNA1, IFNA2, IFNG, IL10, IL12A, IL13, IL1A, IL1B, IL2, IL2RA, IL4, ITGB2, KIR2DL1, KIR2DL3, LAG3, PDCD1, PRF1, SELP, SLAMF7, TGFB1, TIGIT, TLR4, TNF, TNFRSF14, TNFRSF18, TNFRSF4, TNFRSF9, TNFSF4, TNFSF9, VEGFA, VEGFB, VSIR, VTCN1

Column: aging-16-206003-s004.xlsx-Supplementary_Table_3-Unnamed_1
Genes (5): BBC3, LIG1, PIH1D1, PRMT1, PRPF31
